Paper: PMC3376193
Gene lists read by software from the paper's tables and supplementary files (Rummagene). Names were converted to human gene symbols, whatever the organism studied; row order is not kept.

Column: v1.xml-Table_1-Gene
Genes (31): SLC15A3 SLC1A1 SLC1A5 SLC25A1 SLC25A12 SLC25A37 SLC25A4 SLC25A44 SLC25A45 SLC26A11 SLC29A1 SLC29A2 SLC30A4 SLC30A6 SLC31A2 SLC32A1 SLC35A4 SLC35A5 SLC35B3 SLC35D2 SLC35E3 SLC37A1 SLC37A2 SLC38A9 SLC41A2 SLC43A1 SLC44A1 SLC7A1 SLC9A8 SLC9A9 SLCO4A1
